Gene lists read by software from the paper's tables and supplementary files (Rummagene). Names were converted to human gene symbols, whatever the organism studied; row order is not kept.

Genes (85): ACTR3, AFG3L2, ALDH3A2, ANXA5, ARMC8, ATP1B3, ATP2A2, ATP5PB, BCAP31, BSG, C1QBP, CANX, CDK1, CKAP4, CKB, DAP3, DCTN4, DDX50, DEK, DHCR24, EPPK1, GID4, GID8, GRAMD1A, GYS1, H2AC21, HBP1, HSPBP1, HTRA2, ICMT, KPNA4, KPNA6, KRT80, LAP3, LDHB, LONP1, MAEA, MAT2A, MKLN1, MON2, MRPL18, MRPS10, MRPS2, MRPS23, MRPS31, MRPS35, MRPS9, MSI2, NDUFAF4, NDUFS2, NDUFS3, NONO, NUDC, PAFAH1B1, PGRMC2, PKP2, PPIA, PPIG, PPP1CB, PPT1, PRDX2, PRPS1, PTCD3, RALY, RANBP10, RANBP9, RMND5A, RMND5B, RRP1B, SLC35C1, SLC3A2, SPNS1, STT3A, TCEAL9, TMEM43, TUFM, UBE2H, UCK2, VWA8, WDR26, XPOT, YPEL5, ZC3HAV1, ZCCHC2, ZMYND19
Column: elife-35528-fig1-data3.docx-0-GENE
Caption: MAEA (Gid9) and Mkln1 (Figure 1C, Figure 1—figure supplement 1C, Figure 1—source data 2, **Figure 1—source data 3**)  List of Armc8-interactors identified by AP-MS and SAINT analysis

Genes (78): AP1B1, ARID1A, ARMC8, BAG2, BAG5, BAG6, BIRC6, CDK1, CDKN3, CNOT1, DDB1, DDX39B, FASN, GET4, GID4, GID8, GYS1, HNRNPM, HNRNPUL1, HNRNPUL2, HSPA1A, HSPA2, HSPA4L, HSPH1, HUWE1, IRS4, KDM1A, KIAA1217, KRT72, KRT8, LGALS3BP, MAEA, MAP1B, MCM7, MKLN1, MYH14, NCAPD2, NEU1, PBRM1, PGAM5, PKP2, POLR2B, PRKDC, PRMT5, PRRC2C, PSMA4, PSMB2, PSMB3, PSMB7, PSMC5, PSMD1, PSMD12, PSME1, PSME3, QPCT, RANBP9, RMND5A, RPL23A, RPL3, RPL31, RPS15A, RPS6, SEC13, SGTA, SKI, SLFN11, SQSTM1, STUB1, SUPT6H, TIMM50, UBL4A, UBR4, UBR5, USP11, WDR26, WNK1, YPEL5, ZMYND19
Column: elife-35528-fig4-data1.docx-0-GENE
Caption: AP-MS experiments in the presence of the 26S proteasome inhibitor MG132 (Figure 4A and **Figure 4—source data 1**)  List of Rmnd5a-interactors in the presence of MG132 identified by AP-MS and SAINT analysis

Genes (19): ADAR, ARMC8, CCAR2, GID4, GID8, HTRA2, LAP3, MAEA, MKLN1, MRPL39, MYO6, NAP1L1, NOLC1, RANBP9, RMND5A, VWA8, WDR26, YPEL5, ZMYND19
Column: elife-35528-fig1-data2.docx-0-GENE
Caption: Armc8 (Gid5), Twa1 (Gid8), MAEA (Gid9) and Mkln1 (Figure 1C, Figure 1—figure supplement 1C, **Figure 1—source data 2**)  List of Rmnd5a-interactors identified by AP-MS and SAINT analysis

Genes (90): ARID4A, ARID4B, ARMC8, BAZ1B, BRIX1, BRMS1, BRMS1L, BRPF1, CHD1, CHLSN, CUL4A, DDX27, DDX54, DHX57, DKC1, EBNA1BP2, FTSJ3, GID4, GID8, GLYR1, GNL2, GTPBP4, HBP1, HDAC1, HERC5, HP1BP3, INCENP, ING2, LARP1, LARP4, LARP4B, MACROH2A1, MAP1B, MKLN1, MRTO4, NKRF, NOB1, NOL6, NOL9, NOP58, PABPC4, PAK1IP1, PHIP, PNO1, PPAN, PUM3, PWP1, QPCT, RAN, RANBP10, RANBP9, RBBP7, RBM34, RIOK2, RMND5A, RPL18, RPL28, RPL32, RPL35A, RPL38, RPL4, RPL5, RPS6, RRP12, RRP7A, RSL1D1, SAP130, SAP30, SAP30L, SDAD1, SENP3, SERBP1, SIN3A, SINHCAF, SKIC2, SON, SRSF12, SRSF4, SUDS3, SUPT5H, SYNCRIP, TEX10, TOP2A, TOP2B, TRIM26, TUBG1, UPF1, WDR26, ZCCHC3, ZNF800
Column: elife-35528-fig4-data2.docx-0-GENE
Caption: complex and the entire set of human GID subunits (Figure 4—figure supplement 1C and **Figure 4—source data 2**)  List of Hbp1-interactors identified by AP-MS and SAINT analysis

Paper: PMC6037477
